Paper: PMC8245323
Gene lists read by software from the paper's tables and supplementary files (Rummagene). Names were converted to human gene symbols, whatever the organism studied; row order is not kept.

Column: 41557_2021_736_MOESM25_ESM.xlsx-1_vs_3-GeneSymbol
Caption: established fluorescence resonance energy transfer melting assay38. Compared with the parent compound PDS, both **1**  The label-free quantitative proteomics data reported in this study
Genes (248): PPIB, SFSWAP, BRD3, DHX15, TP53BP1, TMPO, IMPDH2, GCN1, STAG1, PRPF8, HMGB3, RPS11, ELAVL1, UHRF1, WDR3, EEF1G, WTAP, DDX21, GRB2, FAM120A, HP1BP3, CCT7, SNRNP200, MACROH2A2, STX12, PPIL4, SMC2, CHD4, PPP1R10, DGCR2, CYP2J2, PHB1, RPL19, PRKDC, EIF4A3, HNRNPK, KIAA2013, C1orf174, NDUFB10, MAP7D3, EEF1B2, DEK, HNRNPD, MECP2, TIMM17B, HNRNPR, AURKB, UBE2I, RBSN, RIF1, BAZ1B, CBX3, SART1, MDN1, DDX18, ZNF579, FUBP3, KHDRBS1, VPS37B, NSMCE3, HNRNPA2B1, STAG2, HRNR, SMARCC1, YBX1, KRT23, SSB, RCC2, FAM76B, BAZ1A, APLP2, HNRNPH1, SRSF3, GAR1, DLD, MTHFD1, GRWD1, CLU, SNRPF, EMG1, PUM1, HNRNPA1, MDC1, EIF4A1, SDAD1, TOP1, ZC3H11A, NUCLEOLIN, RPL22, DHX9, EMD, EWSR1, TOP2A, LBR, CUL2, APP, SMC4, HNRNPU, DDX56, ARID2, ZNF512, RCC1, KRT77, NOP56, RPS19, HNRNPDL, SUPT6H, PLD3, VDAC2, TAOK1, TPX2, NKRF, MAVS, TCOF1, MYBBP1A, SAP18, HEXB, CKAP2, ZNF207, HNRNPAB, POMT1, TPP1, EEF1D, RSL1D1, MAP2K7, KIFC1, LETM1, MSH6, NUDT21, TMX1, ILF3, MKI67, ZC3H14, PRPF19, EFTUD2, DDX1, ANXA2, ILF2, RPS6, NPM1, BAZ2A, GAPDH, EIF2B4, FLG2, NXF1, MAP4, MDH2, GGCT, ARPC1A, NUP88, ACIN1, YTHDC1, SDE2, SRP14, PRDX1, U2AF2, PPP1CC, CCDC124, LGMN, LUC7L, RBM22, HBA1, TGM1, CBX1, ATP13A1, ARCN1, ABCF2, MCTS1, DDX3X, DAD1, PNO1, ZFR, BAIAP2, SMU1, SPATS2, CYCS, NONO, RPL29, LIG3, SAFB2, HNRNPH3, HSPD1, TTF2, SNRPE, RPL6, RPL13, RIOX2, VDAC3, SNRNP70, RPS9, YWHAZ, DDX24, ADAR, HSPA8, HMGB1, KHSRP, TRMT1L, CPSF7, EEF2, UBN1, PLBD2, ERH, PRPF31, COP1, TG, RAD50, CSNK1E, RUVBL2, SYNCRIP, HNRNPC, RFC3, MATR3, SCPEP1, SLC25A6, EXOSC6, MRRF, SMARCA4, RPS25, HMGB2, MACROH2A1, NOLC1, HNRNPUL1, PPAN, KAT14, PRPF6, PRCP, CPVL, TMED10, IGF2BP1, HNRNPUL2, CDC40, PCBP1, WDR18, KLF16, PHB2, RPS28, TARDBP, PRP4K, BCLAF1, IGF2BP3, CHAF1B, CD2BP2, SLC25A5, KTN1, CPSF2, HNRNPA3, SRCAP, PDCD11

Column: 41557_2021_736_MOESM25_ESM.xlsx-2_vs_3-GeneSymbol
Caption: established fluorescence resonance energy transfer melting assay38. Compared with the parent compound PDS, both **1**  The label-free quantitative proteomics data reported in this study
Genes (209): NUDT21, CYCS, HNRNPK, TG, KHDRBS1, APLP2, SMU1, HP1BP3, YWHAZ, DDX3X, SLC25A5, SAP18, PPP1CC, TPX2, HRNR, EXOSC6, DEK, TMX1, MSH6, SMC2, VDAC3, SART1, PHB1, PPIL4, HNRNPAB, CYP2J2, FAM120A, TRMT1L, IMPDH2, RPS8, MTHFD1, TTF2, PPIB, SCPEP1, ERH, TGM1, RPS6, NPM1, CPSF2, MAVS, ACIN1, MATR3, TOP1, GRB2, NOLC1, NSMCE3, HSPA1B, EEF1B2, HNRNPH3, MAP4, KAT14, HNRNPD, STAG2, EMD, TAOK1, PRP4K, NUCLEOLIN, DAD1, CLU, SNRPE, SNRNP70, PRDX1, CBX3, BAZ1A, EEF1D, ARPC1A, GGCT, LUC7L, RIOX2, SRP14, RBMX, MCTS1, SYNCRIP, LIG3, TIMM17B, RBM22, HMGB1, YBX1, HMGB3, GCN1, CD2BP2, MACROH2A2, RPL13, UBN1, BAZ1B, SDE2, EMG1, EIF2B4, BCLAF1, TCOF1, SPATS2, HNRNPU, WTAP, ZC3H11A, UHRF1, MRRF, TOMM22, CDC40, PRPF6, PRPF8, WDR3, FLG2, PNO1, PHB2, SBDS, POF1B, DDX24, HNRNPA1, PPAN, CBX1, ILF3, STX12, RFC3, HBA1, RPL22, CKAP2, MYBBP1A, SSB, SDAD1, RCC2, MKI67, TMED10, HNRNPA3, RPL19, BRD3, TOP2A, KIFC1, FAM76B, EEF2, MAP7D3, KRT77, KLF16, SLC25A6, RPS28, AURKB, CCT7, RSL1D1, ILF2, VDAC2, STAG1, PRPF19, PLD3, PCBP1, HNRNPUL2, CHAF1B, ZNF512, ARCN1, DGCR2, MDH2, SUPT6H, ALDOA, MCCC1, SFSWAP, SMC4, FUBP3, CHD4, PRCP, NDUFB10, MDC1, HSPD1, PDCD11, ARID2, VPS37B, RPS19, IGF2BP1, SMARCA4, RPS9, GAR1, ZFR, HNRNPC, RBSN, BAIAP2, ZC3H14, HNRNPUL1, MECP2, CPSF7, RPS11, HEXB, POMT1, NOP56, CPVL, SNRPF, DHX9, MDN1, RPL6, RAD50, SNRNP200, PRPF31, MACROH2A1, MAP2K7, IGF2BP3, DDX21, TP53BP1, LGMN, NXF1, KIAA2013, APP, ATP13A1, DDX56, HSPA8, RPL29, CUL2, U2AF2, PPP1R10, UBE2I, EIF4A1, BAZ2A, COP1, HMGB2
